Paper: PMC6286782
Source: Rummagene, which extracts columns of genes from supplementary tables. Genes are given as human symbols even where the study used another organism, and not in the table's order.

Column: OMCL2018-9298052.nxml--Gene_symbol
Caption: of the β-actin gene (ACTB). The sequences of the primers used are listed in **Table 1**  Primer sequences for qRT-PCRIL1AAntisenseIL1BIL6IL8TNFIL36AIL36BIL36GACTB
Genes (9): IL6, IL36G, IL36A, CXCL8, ACTB, IL1A, TNF, IL1B, IL36B
